Paper: PMC4910734
Source: Rummagene, which extracts columns of genes from supplementary tables. Genes are given as human symbols even where the study used another organism, and not in the table's order.

Column: nmi-suppl.1-2015-057.nxml--ALCOHOL_ALDEHYDE_METABOLISM
Caption: often include neurological manifestations, such as mental retardation, spasticity, and seizures.23–27 As shown in **Table 2**  Inborn errors of metabolism associated with the loss-of-function mutations in ALDH genesALDH1A3ALDH3A2ALDH4A1ALDH5A1ALDH6A1ALDH7A1ALDH18A1
Genes (16): ALDH3B2, AVP, ALDH1L2, ALDH1A1, CAT, ALDH16A1, AASDHPPT, ALDH3A1, ALDH1L1, ALDH2, ALDH9A1, CYP2E1, ALDH8A1, ALDH1B1, ALDH3B1, ALDH1A2

Column: nmi-suppl.1-2015-057.nxml--GENE
Genes (7): ALDH6A1, ALDH7A1, ALDH18A1, ALDH5A1, ALDH4A1, ALDH1A3, ALDH3A2
